Paper: PMC9163712
Source: Rummagene, which extracts columns of genes from supplementary tables. Genes are given as human symbols even where the study used another organism, and not in the table's order.

Column: fcell-10-851748.nxml--m6A_Regulators
Caption: risk. The correlation coefficients between the 26 lncRNAs and m6A regulators as shown in **Table 2**  The correlation coefficients between the 26 lncRNAs and m6A regulatorsMETTL14RBM15FMR1FTOKIAA1429YTHDF3YTHDC2YTHDF2
Genes (8): METTL14, YTHDC2, VIRMA, FTO, YTHDF2, RBM15, YTHDF3, FMR1
